Paper: PMC11969778
Gene lists read by software from the paper's tables and supplementary files (Rummagene). Names were converted to human gene symbols, whatever the organism studied; row order is not kept.

Column: 13058_2025_2003_MOESM7_ESM.xlsx-supplementary_table1-MARKER
Genes (69): CXCR6 MET CD63 TNFRSF4 LAG3 IL2RB CXCR4 IL12RB1 CD99 CD9 IL4R LILRB4 CSF2RA CD58 CD81 CX3CR1 LILRB1 ICAM1 CSF2RB IL6R SPN VSIR CD47 CD40LG TNFRSF13B TNFRSF8 NOTCH1 CD5 PDCD1LG2 VTCN1 LILRA4 FOXP3 TNFRSF13C CD27 THY1 ICAM2 TFRC CD274 ITGA1 CD69 CD7 CD36 CCR4 TNFRSF18 SELL KIR2DL3 ITGB2 TNFRSF9 ITGA4 HAVCR2 CD44 CTLA4 NOTCH3 SELP EPHB2 PSG1 ITGAE SELE PVR ITGA2 ITGA5 MME CCR7 BTLA IL15RA IL7R CD96 CD4 ICOS

Column: 13058_2025_2003_MOESM8_ESM.xlsx-supplementary_table2-isoplexis_panel
Genes (30): IL7 CXCL10 CD40LG CCL2 CSF2 IL17F IL15 CXCL8 CCL3 IL21 IL5 IL6 LTA IL2 IL13 IL4 IL22 TNFRSF9 IL17A TNF IL10 PRF1 IFNG CCL4 GZMB IL9 TGFB1 IL1B CCL11 CCL5
